Paper: PMC11866830
Source: Rummagene, which extracts columns of genes from supplementary tables. Genes are given as human symbols even where the study used another organism, and not in the table's order.

Column: 12917_2025_4608_MOESM2_ESM.xlsx-up-regulated_proteins-Gene_Name
Genes (453): RANBP1 NOLC1 UPF1 COL14A1 SULT2B1 FABP3 FERMT2 HNRNPH3 PXN NUP214 ADPRS SPTAN1 KRT85 GALE EFL1 MARCKSL1 ATP6V1E1 ICAM1 TMED10 NAA50 GRB2 RPS15 SNX12 ARHGAP1 EPRS1 TUBB CRKL OSTF1 TOM1 CKAP4 LONP1 SFXN3 PPP2CA LGALS7 SDC4 ACADSB MYBBP1A TACC2 COPE MICALL1 FUNDC1 DSG4 KRT27 KRT32 MYH9 YARS1 SRP68 SOD1 CALR CUL3 SYNJ1 SF1 CBX3 SACK1G DDX3X KRT25 ACTR1A RAC1 PRXL2A PARP1 GCLC ACADS LUC7L3 GJA1 ACSS3 B3GLCT LYPLA1 PPIL1 LCN2 ELOC NONO COPS4 PMPCA IRF6 PSMA2 NME2 RPL14 ERLIN2 POGLUT3 AP3D1 PDCD6 PABPC1 PPP2R1A AP2B1 COPB1 LRRC59 DBT PRMT5 RBM39 SPCS3 DBI MECP2 SCFD1 PEX19 FAM25A GSDMA KRT28 KRT82 SUCLG2 MYO1B IDH2 VPS28 GATM RBM3 STRAP DNM1 NOP56 CNPY2 HSPA1L RRBP1 EIF5 SEPTIN4 TMOD3 PDCD6IP SF3B4 RPL9 NSUN2 BCL2L13 SEC24C HSPE1 DCTN4 EIF3D TPP2 CADM1 NDUFS8 ANP32A HNRNPAB CHMP4A VTA1 LETM1 CTRC PRKACA RPL22 DUSP14 CAB39 NUTF2 IDH3A PURB HNRNPD FSCN1 S100A3 NHLRC2 SEC31A DPY30 COL12A1 MYEF2 YWHAB RPL4 TWF1 CLINT1 SFN NIBAN1 C8A MARCKS FNTA SRSF2 FAM114A1 AQP3 GOLGA2 TMEM87A ACSF2 PPM1B ABRACL SPTLC1 NASP RPL3 TIMM13 GTF2I STBD1 NRP1 SUCLA2 FKBP9 RPS18 UBE2I P4HB EIF1 PEA15 KTN1 NCCRP1 PLEKHA5 COPA ATP5PB CSDE1 VARS1 GAA TSN ZNF185 HSBP1 YKT6 SET GSPT1 SFPQ SNRPD2 SSR3 PTGR2 NOP58 NDUFB10 MRI1 PSMC4 DSC2 TPD52L2 RPS10 PICALM TUBA1A PNN CS CAPRIN1 KRT39 DCLK1 FKBP10 MYL12A SRP54 PSMC2 RCN1 CRNN SFXN1 VPS36 RAB4B CLDN8 G3BP1 RPS13 HDLBP PSMD8 RANGAP1 SKIC8 RPS17 PSMD1 TSLIG1 RPL12 DPF2 MCCC2 CPSF6 ARPC1A ADRM1 EIF5A SSR4 PRKCSH LPP HSPA8 LRRFIP1 OAT CRYBG1 COL15A1 SRSF5 NPLOC4 EIF3F RAB31 VWA1 RAB6A EEF1A1 SAMHD1 CLIC3 PRPF8 ADA CAPNS1 TXN BZW1 PSAP EIF3J ISYNA1 TPT1 S100A16 GAMT CALML5 DLAT BTF3 RPL17-C18orf32 TUBA1C PIN1 CD99 CALU ESRP1 SEPHS1 TOMM22 CLPP FDPS SERBP1 NPEPPS GNB2 GSS PRPF40A RPL18 S100A14 RPLP1 ATP6V1A SLC3A2 GSTA4 PI16 DSG1 CALD1 ACSL3 EEF2 YWHAE PSMD13 PSAT1 SWAP70 TNFAIP8 ERP44 HNRNPR VSIG8 IST1 SUPV3L1 UFM1 PDZK1 TOMM40 GAN S100B SMARCE1 SF3B3 DPEP1 KRT71 EIF4A1 RUVBL1 PPP2R5D BDH1 PFDN4 COPB2 EIF3E ME1 HARS1 KRT73 RHEB OTUB1 LAMTOR1 LGALSL AK2 EEF1B2 CD58 BIN1 GLRX3 CCT4 EIF3K CLTA KRT33A NUDT21 SNRPB ATIC NSDHL GNAI1 VPS26A CMBL KHSRP AEBP1 STOML2 AIMP1 SH3BGRL3 PPIA GLTP GMFB ALYREF CCDC47 NXN NT5E SAE1 ECPAS DRG2 SPCS2 CDC37 HNRNPA1 TACSTD2 NAP1L4 HMGCL SNX3 STAT1 PRKAR1A MTCH2 CETN2 BAG3 NACA KRT35 TJP1 PPP1R14B PAPSS1 NUP62 LAMB1 SDR16C5 NDE1 AP1B1 S100A1 LMOD1 CNP ALDH2 ASNS RPL15 RHOC ATP5PF NQO2 EIF4G1 BPNT1 FKBP7 LRRC15 EPS8L2 PREP PADI3 TOMM70 U2AF1 ANXA1 CTNNA1 SMARCC2 KRT4 EIF3M DLST VBP1 DRG1 ATP6V1B1 HNRNPDL STXBP2 COPS8 DBN1 LYPD3 RPTN RAB7B RPL10 CAP1 ARL1 SMAD2 UBXN1 RPL26 BAG5 GLUL ENO2 SQOR SH3GL1 ASPRV1 SH3GLB2 TUBB6 EIF3B RPS3 LDHA LAMP2 TMED2 HADHA SND1 RANBP2 KRT74 IMMT TARDBP CNN2 ETF1 HUWE1 SEC14L4 RPL30 HDGF RPL8 PHGDH MGST3 TRIM28 RPS7 PUF60 FAM180B UBE2L3 SNRPD1 KPNA4

Column: 12917_2025_4608_MOESM3_ESM.xlsx-Sheet1-Gene_Name
Genes (101): SLC25A4 DPT NNT MPZ SERPINF2 S100A10 TNPO1 MYADM S100A4 GDI2 HSD17B12 CSNK2A1 CSN3 PSIP1 TTR ITM2B CAVIN3 PRELP CYP4X1 STOM PSPH SLC25A20 PSMA2 HPX NDUFB11 KLK10 SERPINC1 PGLYRP1 H1-4 GPX3 TTC38 CYB5R3 CD44 PAWR DAG1 CNN1 SLC75A1 LAMTOR3 DCN CDV3 LUM SBSN SERPINB8 TCF7 ARPC3 DROSHA YBX3 KRT17 OLFML1 PGLS SYPL1 ASPN COL6A3 H1-3 C3 SKP1 EHD4 NCKAP1 IVL MAPK3 HYI EPB41 SERPIND1 C7 FETUB MYO1C COX5B COL17A1 CSRP1 PKP1 EPB41L2 PGRMC2 PODN SOD3 FA2H ACTG2 COCH SLC25A1 KNG1 GLO1 GPX1 EHD2 MRC1 COL6A2 PSAPL1 LRRC47 CTNND1 H1-0 ACTBL2 H1-2 DYNC1LI2 IQSEC3 CSTA SOAT1 SLC4A1 RNASE4 S100A13 PGM5 ECM1 DNAJB1 HACD3
